Source: Rummagene, which extracts columns of genes from supplementary tables. Genes are given as human symbols even where the study used another organism, and not in the table's order.

Genes (22): ALK, APC, ATM, BRCA1, BRCA2, CDH1, KRAS, MSH2, MSH6, NF1, NF2, NRAS, PALB2, PMS2, PTCH1, RB1, RET, RUNX1, SDHA, SDHB, TP53, VHL
Column: 41598_2021_84502_MOESM1_ESM.xlsx-Target_Transcripts-Gene; 41598_2021_84502_MOESM1_ESM.xlsx-Target_Summary-Unnamed_0; 41598_2021_84502_MOESM1_ESM.xlsx-Assay_Amplicons-Unnamed_0; 41598_2021_84502_MOESM1_ESM.xlsx-Assay_Design_Efficiency-Unnamed_0; 41598_2021_84502_MOESM1_ESM.xlsx-Annotation_Transcripts-Gene; and 3 more
Caption: higher proportions of lymphomas (17% vs. 12%), and bone tumors (Fig. 1, Supplementary Table **S1**)  Supplementary Information 1

Genes (10): APC, BRCA1, BRCA2, NF1, PALB2, PMS2, PTCH1, RB1, SDHA, TP53
Column: 41598_2021_84502_MOESM2_ESM.xlsx-S3_Likely_Pathogenic_Variants-Unnamed_4; 41598_2021_84502_MOESM2_ESM.xlsx-S4_Pathogenicity_classification-Supplementary_Table_S4_-_Comments_to_pathogenicity_classifications
Caption: libraries were prepared and sequenced for each of the 797 DNA samples (Supplementary Table **S2**)  Supplementary Information 2

Paper: PMC7935871
